Gene lists read by software from the paper's tables and supplementary files (Rummagene). Names were converted to human gene symbols, whatever the organism studied; row order is not kept.

Genes (47): ADA AGL AP1S2 AP4S1 ASS1 ATP7A ATP7B ATXN3 BRAT1 BTK CHRNG COL4A5 CYP21A2 DMD EFEMP2 EIF2B2 F8 F9 GJB2 GLB1 IDS LZTR1 MAN1B1 MTM1 MYL1 NF1 NPC1 NPHS1 PAH PKD1 PKHD1 PRRT2 SBDS SLC12A3 SLC22A12 SLC22A5 SLC26A4 SLC7A7 SMN1 SMPD1 STAR SUFU TBC1D24 TPP1 UGDH USH2A WAS
Column: 13073_2025_Article_1588.nxml-Table_1-Gene

Genes (1145): AAAS AAGAB AARS1 ABCA12 ABCA3 ABCA4 ABCB11 ABCB4 ABCB7 ABCC6 ABCC8 ABCC9 ABCD1 ABCD3 ABCD4 ABCG5 ABCG8 ACAD8 ACADM ACADS ACADSB ACADVL ACAT1 ACD ACOX1 ACOX2 ACSF3 ACTC1 ACTN2 ACVR1 ACVRL1 ADA ADAMTS13 ADAMTS2 ADAR ADGRG1 ADK AFF2 AGA AGBL5 AGL AGPS AGRN AGXT AHCY AHI1 AHR AIFM1 AIRE AK2 AKAP9 AKR1D1 ALAD ALAS2 ALDH18A1 ALDH3A2 ALDH4A1 ALDH6A1 ALDH7A1 ALDOA ALDOB ALG1 ALG14 ALG2 ALG6 ALMS1 ALPK3 ALPL ALS2 AMACR AMER1 AMPD2 AMT ANG ANK2 ANKH ANKRD1 ANKRD26 ANO10 ANO5 ANOS1 ANXA11 AP1S1 AP3B1 AP4B1 AP4E1 AP4M1 AP4S1 AP5Z1 APOB AQP2 AR ARG1 ARHGEF18 ARL13B ARL2BP ARL3 ARL6 ARL6IP1 ARSA ARSB ARX ASL ASNS ASPA ASS1 ASXL1 ATL1 ATM ATP13A2 ATP1A1 ATP6V1B1 ATP7A ATP7B ATP8B1 ATXN2 ATXN3 AUH AVPR2 B4GALNT1 B4GALT1 B9D1 B9D2 BAG3 BBIP1 BBS1 BBS10 BBS12 BBS2 BBS4 BBS5 BBS7 BBS9 BCAT1 BCAT2 BCHE BCKDHA BCKDHB BCS1L BEST1 BLM BMP1 BMPR2 BRAF BRCA1 BRCA2 BRIP1 BSCL2 BSND BTD BTK C19orf12 C3 C9orf72 CA2 CA4 CACNA1C CACNA1D CACNA1H CACNA1S CACNB2 CALM1 CALM2 CANT1 CAPG CAPN1 CAPN3 CASQ2 CASR CAV1 CAV3 CBS CC2D2A CCDC28B CCDC88C CD151 CD247 CD3D CD3E CD40LG CD46 CDH23 CDHR1 CEP104 CEP290 CEP41 CERKL CFAP418 CFB CFH CFHR1 CFHR3 CFI CFTR CHAT CHCHD10 CHD7 CHM CHMP2B CHRNA1 CHRNB1 CHRND CHRNE CLCN1 CLCN2 CLCN7 CLCNKA CLCNKB CLDN16 CLDN19 CLN3 CLN5 CLN6 CLN8 CLPB CLRN1 CNGA1 CNGA3 CNGB1 CNGB3 CNNM2 COL13A1 COL17A1 COL1A1 COL1A2 COL4A3 COL4A4 COL4A5 COL6A1 COL6A2 COL6A3 COL7A1 COL9A1 COL9A2 COL9A3 COLQ COMP CORO1A COX6A1 CPLANE1 CPOX CPS1 CPT1A CPT1C CPT2 CRB1 CREB3L1 CREBBP CRPPA CRTAP CRYAB CSPP1 CSRP3 CTC1 CTH CTNNA3 CTNS CTSD CTSF CTSK CYB5A CYB5R3 CYBA CYBB CYCS CYP11A1 CYP11B1 CYP11B2 CYP17A1 CYP19A1 CYP1B1 CYP21A2 CYP27A1 CYP27B1 CYP2U1 CYP4V2 CYP7B1 DAG1 DBT DCLRE1C DCTN1 DDHD1 DDHD2 DES DGKE DHCR7 DHDDS DHTKD1 DHX38 DKC1 DLD DLX3 DMD DMP1 DNAH5 DNAI1 DNAI2 DNAJB11 DNAJC12 DNAJC19 DNAJC5 DNM2 DNMT3B DOCK8 DOK7 DOLK DPAGT1 DPM1 DPYD DSC2 DSG1 DSG2 DSP DST DSTYK DUOX2 DUOXA2 DUSP6 DYNC1H1 DYNC2H1 DYSF DZIP1L EDA EDAR EFEMP2 EGF EGR2 EIF2B2 EIF2B5 ELOVL4 ELP1 EMD ENG ENO3 ENPP1 ENTPD1 EP300 EPAS1 EPO ERBB4 ERCC2 ERCC4 ERCC6 ERCC8 ERLIN1 ERLIN2 ETFA ETFB ETFDH ETHE1 ETV6 EVC EVC2 EXOSC3 EXPH5 EYA4 EYS F11 F2 F5 F8 F9 FA2H FAH FAM161A FANCA FANCB FANCC FANCD2 FANCE FANCF FANCG FANCI FANCL FANCM FARS2 FBN1 FBP1 FECH FERMT3 FEZF1 FGA FGB FGD4 FGF17 FGF23 FGF8 FGFR1 FGFR3 FGG FH FIG4 FKBP10 FKRP FKTN FLNC FLRT3 FMO3 FMR1 FOXG1 FSCN2 FSHB FTL FUCA1 FUS FXN FXYD2 FYB1 G6PC3 G6PD GAA GALC GALE GALK1 GALNS GALNT3 GALT GAMT GANAB GARS1 GATA1 GATA2 GATAD1 GATM GBA1 GBA2 GBE1 GCDH GCH1 GCK GCSH GDAP1 GDF2 GDF5 GFPT1 GH1 GHR GHRHR GJA1 GJB1 GJB2 GJB3 GJB6 GJC2 GLA GLB1 GLDC GLE1 GLIS3 GLRX5 GLUD1 GM2A GMPPB GNAS GNB4 GNE GNMT GNPAT GNPTAB GNPTG GNRH1 GNRHR GNS GORAB GP1BA GPD1L GPHN GPR143 GRHPR GRIP1 GRN GUCA1B GUCY2D GUSB GYG1 GYS1 GYS2 HADH HADHA HADHB HAL HARS1 HAX1 HBA1 HBA2 HBB HCN4 HEPACAM HEXA HEXB HFE HGD HGSNAT HJV HK1 HLCS HMBS HMGCL HNF1A HNF4A HNRNPA1 HOGA1 HOXA11 HPD HPGD HPRT1 HPS1 HPS3 HPS4 HPS5 HPS6 HS6ST1 HSD17B10 HSD17B3 HSD17B4 HSD3B2 HSD3B7 HSPA9 HSPB1 HSPB8 HSPD1 HTRA2 HYAL1 HYLS1 IBA57 IDH3B IDS IDUA IFITM5 IFT140 IFT172 IFT27 IFT43 IFT74 IGHMBP2 IGSF1 IKBKG IL10RA IL10RB IL17RD IL2RG IL6ST IL7R IMPDH1 IMPG2 INF2 INPP5E INS INSL3 INSR IRS4 ITGA3 ITGA6 ITGB4 IVD IYD JAG1 JAK2 JAK3 JPH1 JPH2 JUP KATNIP KCND3 KCNE1 KCNE2 KCNE3 KCNH2 KCNJ1 KCNJ11 KCNJ2 KCNJ5 KCNK3 KCNQ1 KCTD7 KDM6A KIAA0586 KIAA1549 KIF1A KIF1B KIF5A KIF7 KISS1 KISS1R KIZ KLHL24 KLHL7 KMT2D KRAS KRT1 KRT14 KRT16 KRT5 KRT9 L1CAM L2HGDH LAMA2 LAMA3 LAMA4 LAMB3 LAMC2 LAMP2 LARGE1 LARS2 LAT LCA5 LDB3 LDHA LDLR LDLRAP1 LEMD3 LHB LHCGR LHX3 LIFR LIG4 LIMS2 LIPA LIPH LITAF LMBRD1 LMNA LMX1B LOXHD1 LPL LRMDA LRP2 LRP4 LRP5 LRPPRC LRSAM1 LYST LZTFL1 LZTR1 MAD2L2 MAG MAGED2 MAK MAN2B1 MANBA MAP2K1 MARS1 MAT1A MATN3 MATR3 MAX MBTPS2 MCCC1 MCCC2 MCEE MCOLN1 MCPH1 MECOM MECP2 MED17 MED25 MEFV MERTK MESD MESP2 MFN2 MFSD8 MID1 MKKS MKS1 MLC1 MLYCD MMAA MMAB MMACHC MMADHC MME MMUT MOCS1 MOCS2 MOGS MORC2 MPI MPL MPV17 MPZ MRE11 MTHFR MTM1 MTMR2 MTR MTRR MTTP MUSK MVK MYBPC3 MYH6 MYH7 MYL2 MYL3 MYLK2 MYO7A MYO9A MYOZ2 MYPN NADK2 NAGA NAGLU NAGS NBN NCF1 NCF2 NCF4 NDRG1 NDUFAF6 NEB NEFH NEFL NEK1 NEK2 NEU1 NEXN NF1 NF2 NHEJ1 NHP2 NIPA1 NKX2-1 NKX2-5 NOP10 NOTCH2 NPC1 NPC2 NPHP1 NPHP3 NPHS1 NPHS2 NR0B1 NR1H4 NR2E3 NR5A1 NRAS NRL NSMF NT5C2 NTRK1 OCA2 OCRL OFD1 OPA3 OPTN OSTM1 OTC P3H1 PAH PALB2 PARN PAX8 PC PCARE PCBD1 PCCA PCCB PCDH15 PCSK9 PDE6A PDE6B PDE6D PDE6G PDHA1 PDHB PDK3 PDX1 PEPD PET100 PEX1 PEX10 PEX12 PEX2 PEX26 PEX6 PEX7 PFKM PFN1 PGAM1 PGAM2 PGM1 PHEX PHGDH PHKA1 PHKA2 PHKB PHKG2 PIBF1 PIGA PIGT PKD1 PKD2 PKHD1 PKLR PKP2 PLA2G6 PLEC PLEKHG5 PLEKHM1 PLN PLOD1 PLP1 PMM2 PMP2 PMP22 PNPLA6 POGLUT1 POLG POMGNT1 POMGNT2 POMT1 POMT2 POPDC1 POR POU1F1 PPIB PPOX PPT1 PRCD PRDM16 PRDX1 PREPL PRF1 PRKAG2 PRKDC PRODH PROK2 PROKR2 PROM1 PROP1 PRPF3 PRPF31 PRPF4 PRPF6 PRPF8 PRPH PRPH2 PRPS1 PRX PSAP PSEN1 PSEN2 PTDSS1 PTPN11 PTPRC PTS PUS1 PYGL PYGM QDPR RAB23 RAB7A RAD51 RAD51C RAF1 RAG1 RAG2 RAPSN RARS2 RASGRP2 RB1 RBM20 RBP3 RDH12 REEP1 REEP6 RET RFWD3 RGR RHO RIT1 RNASEH2A RNASEH2B RNASEH2C RNPC3 ROM1 RP1 RP2 RP9 RPE65 RPGR RPGRIP1L RPL11 RPL15 RPL18 RPL26 RPL27 RPL35 RPL35A RPL5 RPS10 RPS15A RPS17 RPS19 RPS24 RPS26 RPS27 RPS28 RPS29 RPS7 RS1 RTEL1 RTN2 RYR2 SACS SAG SAMD9 SAMHD1 SBDS SBF1 SBF2 SCN1B SCN3B SCN4A SCN4B SCN5A SCN9A SCO2 SDCCAG8 SDHA SDHAF2 SDHB SDHC SDHD SECISBP2 SEMA3A SEMA4A SEPSECS SERPINA1 SERPINF1 SERPINH1 SETX SF1 SF3B1 SFTPA2 SFTPC SGCA SGCB SGCD SGCG SGSH SH2D1A SH3TC2 SIGMAR1 SLC12A1 SLC12A3 SLC12A6 SLC16A1 SLC17A5 SLC18A3 SLC19A3 SLC22A5 SLC24A5 SLC25A1 SLC25A13 SLC25A15 SLC25A20 SLC25A38 SLC26A2 SLC26A3 SLC26A4 SLC29A3 SLC33A1 SLC34A3 SLC35A1 SLC35A3 SLC35C1 SLC37A4 SLC39A4 SLC45A2 SLC4A1 SLC4A11 SLC5A5 SLC5A7 SLC6A8 SLC7A14 SLC7A7 SLX4 SMAD4 SMAD9 SMN1 SMPD1 SNAP25 SNRNP200 SNTA1 SNX10 SOD1 SOS1 SOST SOX10 SOX9 SP7 SPARC SPART SPAST SPG11 SPG21 SPG7 SPINK5 SPR SPRY4 SQSTM1 SRC SRD5A2 ST3GAL5 STAR STAT3 STS STX11 STX16 STXBP2 SUCLA2 SUCLG1 SUFU SUMF1 SUOX SURF1 SYT2 TAC3 TACR3 TARDBP TAT TBC1D24 TBK1 TBL1X TBX1 TBXAS1 TCAP TCIRG1 TCN2 TCTN1 TCTN2 TCTN3 TECPR2 TECRL TENT5A TERT TET2 TF TFG TFR2 TG TGFB1 TGFB3 TGM1 TGM5 TH THBD THPO THRA THRB TIMM50 TINF2 TJP2 TMEM107 TMEM127 TMEM138 TMEM216 TMEM38B TMEM43 TMEM67 TNFRSF11A TNFRSF11B TNFSF11 TNNC1 TNNI3 TNNT2 TNXB TOPORS TOR1AIP1 TPM1 TPO TPP1 TRAPPC11 TRDN TREX1 TRHR TRIM2 TRIM32 TRIM37 TRNT1 TRPM6 TRPV4 TSC1 TSC2 TSEN2 TSEN34 TSEN54 TSHB TSHR TSR2 TTC8 TTN TTPA TTR TUBA4A TULP1 TYR TYRP1 UBAP1 UBE2T UBQLN2 UBR1 UCHL1 UCP2 UGT1A1 UNC13D UROD UROS USF1 USH1C USH1G USH2A VAMP1 VAPB VCL VCP VHL VPS13A VPS13B VPS37A VPS53 VRK1 VWF WAS WDPCP WDR11 WFS1 WIPF1 WNT1 WRAP53 WT1 XIAP XPA XPC XRCC2 YARS1 YARS2 ZFYVE26 ZFYVE27 ZNF341 ZNF408 ZNF423 ZNF513
Column: 13073_2025_1588_MOESM2_ESM.xlsx-Table_S1-Unnamed_5

Paper: PMC12797552
